Paper: PMC11580636
Gene lists read by software from the paper's tables and supplementary files (Rummagene). Names were converted to human gene symbols, whatever the organism studied; row order is not kept.

Column: 12951_2024_Article_2950.nxml-Table_1-Antibody
Genes (7): GAPDH, HMOX1, JAK1, MT-CO2, PECAM1, STAT3, VEGFA
